Source: Rummagene, which extracts columns of genes from supplementary tables. Genes are given as human symbols even where the study used another organism, and not in the table's order.

Genes (5): BCL2, GAPDH, TNFRSF10B, TNFRSF10C, VEGFA
Column: mmr-20-03-2812.nxml--Name
Caption: 58–61°C for 30 sec. Primer sequences for detection of mRNA expression are shown in **Table II**  Primers used for reverse transcription-quantitative PCRZeb1E-cadherinN-cadherinVEGFTRAIL-R2TRAIL-R3Cyclin D1Bcl-2GAPDH

Paper: PMC6691258
